Paper: PMC9364592
Gene lists read by software from the paper's tables and supplementary files (Rummagene). Names were converted to human gene symbols, whatever the organism studied; row order is not kept.

Column: 12953_2022_Article_195.nxml--Gene_name
Caption: 10 veterans with mustard gas ocular poisoning were compared and our results showed that **2**  Characteristics of differentially expressed proteins between cases and controlsTFF3MUC7NSUN2NCBP2ISG15CHST3MUC4PIPPHKG2DLSTBCHECYP27A1ARL8AARL8BOSBPL10COL1A2C4BPAFCN3H1–2CTU2C4BPBIGLV1–51IMUPIGLV10–54
Genes (21): BCHE, PIP, C19orf33, ARL8B, DLST, CTU2, CYP27A1, MUC7, NCBP2, OSBPL10, NSUN2, MUC4, ARL8A, COL1A2, C4BPA, C4BPB, PHKG2, TFF3, ISG15, FCN3, CHST3
